Paper: PMC8945505
Source: Rummagene, which extracts columns of genes from supplementary tables. Genes are given as human symbols even where the study used another organism, and not in the table's order.

Column: biomolecules-12-00354.nxml--Unnamed_0
Genes (5): C2, C3, C4A, C5, C6
